Paper: PMC9576356
Source: Rummagene, which extracts columns of genes from supplementary tables. Genes are given as human symbols even where the study used another organism, and not in the table's order.

Column: CIN2022-2271788.nxml--NLR_Family
Caption: have been identified, compared to 33 different NLR types in mice [6, 7] (see **Table 1**)  NLRs in humans and miceHumanNLRANLRBNLRCNOD2NLRC3NLRC4NLRC5NLRPNLRP2NLRP3NLRP4NLRP5NLRP6NLRP7NLRP8NLRP9NRLP10NRLP11NRLP12NRLP13NRLP14NLRX1
Genes (14): NLRP7, NLRP2, NLRC3, NLRP9, NLRC5, NOD2, NLRP4, NLRP6, NLRP3, CIITA, NLRP8, NLRP5, NLRX1, NLRC4
